Gene lists read by software from the paper's tables and supplementary files (Rummagene). Names were converted to human gene symbols, whatever the organism studied; row order is not kept.

Genes (51): EPCAM, B2M, TRPV2, CLK1, A2M, DNMT3A, PLAT, RPS6KA1, TFPI, CDH1, ITGA2, PPP3CC, CBS, MGLL, PDE2A, VEGFA, CDH17, IMPDH1, ADA, HMGCS2, GPA33, AKR1C3, MMP9, MME, PDE3A, POLD1, GSTA1, EDNRB, LOXL2, APOA1, ENTPD1, SERPINE1, CFH, ABHD6, RNASE1, NNMT, MTTP, ICAM1, NOS3, CPS1, ATG16L1, BRSK2, MSH6, SCD, PMEL, SULT2A1, TYMP, PLAUR, SQLE, PNP, FDFT1
Column: 41698_2024_500_MOESM5_ESM.xlsx-PTvsWT-Gene_name

Genes (33): ADA, DHODH, TFPI, CLK1, A2M, GPNMB, CBS, MGLL, ABHD6, PNP, FDFT1, PLAUR, NOS3, AKR1C3, ATG16L1, MMP9, SQLE, PTPN1, RNASE1, PPP3CC, MME, HLA-A, PMEL, MSH6, PLAT, PDE2A, POLD1, ENTPD1, ITGA2, NQO1, IMPDH1, SCD, BRSK2
Column: 41698_2024_500_MOESM5_ESM.xlsx-PTCCvsWT-Gene_name

Genes (74): MME, APOA1, CD58, PLAU, C1R, IGFBP5, DNMT3A, STAT5A, IMPDH1, NOS3, MGLL, BCHE, ICAM1, TYMP, TRPV2, TFPI, LOXL2, ITGA5, FN1, SERPINE1, FDFT1, HGF, ECE1, CPOX, CFH, CRABP2, RNASE1, CLK1, EML4, AKR1C3, MSH6, A2M, PDE5A, B2M, PML, TNC, POLD1, CASP4, EDNRB, SQLE, PPP3CC, PSMB8, MMP9, PDE2A, RPS6KA1, SPTLC2, CSPG4, NAMPT, STAT6, ITPR1, CDKN2A, ITGB3, ITGA2, ADA, PDE3A, ENTPD1, PLAUR, IGF2, STAT1, PLAT, ITGA1, SERPING1, DHODH, GLA, NNMT, PTPN1, HLA-A, DPYD, VEGFA, FCGRT, NGFR, MYD88, PNP, ATG16L1
Column: 41698_2024_500_MOESM5_ESM.xlsx-PTNvsWT-Gene_name

Genes (151): EGFR, SGK1, PDK1, ZAP70, CSNK1A1, PRKCZ, GRK2, JAK1, PRKCA, PLK3, PRKG1, YES1, PRKDC, MAP3K5, PRKCQ, PLK2, NUAK1, MAP2K1, PRKACA, FER, CSNK1E, STK3, FGFR3, ILK, CDC7, MAPK9, ROCK1, BMX, MAP2K6, CAMKK1, MET, PLK4, LRRK2, ALK, IKBKB, PRKG2, PDGFRB, MARK2, AURKA, NEK6, MAP2K4, LCK, PRKCB, TBK1, PRKCG, CDK5, MAPK1, TTK, PRKD2, STK39, ATR, ITK, RAF1, CSNK2A2, CDK6, CDK3, CDK2, GRK6, MAPK12, CSNK1D, NLK, FGFR1, PRKCE, DYRK1A, RPS6KA3, VRK1, CAMK1, CDK9, ERBB2, GSK3A, ABL1, MKNK1, INSR, MAPK3, PRKCH, MAPK7, CDK4, BRAF, PRKAA2, AKT1, ULK1, MERTK, PRKD1, LYN, MAPKAPK5, AURKC, PBK, GSK3B, MAPK11, CHUK, CHEK1, TRPM7, PAK2, PRKCD, RET, BTK, AKT2, DYRK2, LATS1, ROCK2, MAPK14, STK11, AXL, DYRK1B, CHEK2, TYK2, SRC, CAMK2A, NEK2, PIM1, WNK1, CAMK4, HCK, PAK4, CDK7, DAPK1, HIPK2, LATS2, FYN, RPS6KB2, CAMK2D, JAK2, IKBKE, PLK1, SYK, MAP3K11, MARK3, ATM, PAK1, PRKCI, MAPK8, AURKB, CDK1, PKN1, MAPKAPK2, PTK6, ABL2, CSNK2A1, MAPK13, RPS6KA1, PRKAA1, BRSK1, EIF2AK2, PTK2B, RPS6KA5, MAPK10, MTOR, RPS6KB1, MAP3K14, PTK2, MAP3K7
Column: 41698_2024_500_MOESM6_ESM.xlsx-KEA3_PTvsWT-Kinase

Genes (153): CAMKK1, MAPK3, MET, GRK6, CDC7, FGFR3, RPS6KA3, CHEK2, DYRK1A, CAMK1, AKT1, SGK1, HCK, CDK4, STK3, PRKCI, MAP2K1, RAF1, DYRK2, PRKCZ, CAMK2A, VRK1, CHEK1, MAPKAPK5, MAP2K6, ABL1, PRKCB, PRKD2, PKN1, MAPK10, MAPK8, CSNK1A1, PRKG1, TRPM7, ERBB2, AKT2, CAMK4, ALK, PRKDC, STK39, PRKAA1, AURKB, PRKCE, CDK7, TBK1, MARK3, PLK1, JAK3, MAPK9, CSNK2A2, SRC, RET, BTK, RPS6KB2, CDK8, PRKACA, JAK1, MAP3K7, PTK6, DAPK1, CSNK2A1, GSK3B, MAP2K4, LATS2, EIF2AK2, STK11, FGFR1, GSK3A, INSR, RPS6KA1, CDK2, AURKC, MAP3K5, PAK2, PAK4, EGFR, NLK, NEK2, DYRK1B, NUAK1, MAPK14, PRKG2, GRK3, PRKAA2, ULK1, TGFBR1, PTK2B, CDK9, CDK1, BMX, ATR, JAK2, PAK1, PTK2, YES1, MAPK1, ITK, CSNK1D, PRKCD, MAPK11, PLK4, PLK3, PIM1, PRKD1, GRK2, CDK3, MTOR, RPS6KA5, ILK, ROCK1, ABL2, CDK6, TTK, MERTK, CHUK, CAMK2D, MAPKAPK2, NEK6, CDK5, CSNK1E, PRKCH, PDGFRB, RPS6KB1, PRKCQ, MAPK7, BRSK1, MAPK13, MAP3K11, WNK1, LATS1, SYK, FER, HIPK2, AURKA, ZAP70, LCK, LYN, FYN, MARK2, PRKCA, IKBKE, IGF1R, MAPK12, ATM, LRRK2, AXL, PRKCG, ROCK2, PDK1, BRAF, PLK2, MKNK1, IKBKB
Column: 41698_2024_500_MOESM6_ESM.xlsx-KEA3_PTCCvsWT-Kinase

Genes (154): EIF2AK2, CHEK2, CSNK2A1, PRKG2, RPS6KA1, RET, PRKACA, CAMK2A, ZAP70, MAPK12, PKN1, TBK1, YES1, PTK2B, MAPK9, AURKC, MAPK10, RPS6KA3, PIM1, AXL, FER, AKT2, BRAF, BRSK1, CSNK1D, MARK2, RAF1, PAK4, MAPKAPK5, ERBB2, GRK5, PRKCE, MARK3, DYRK2, MERTK, ULK1, DAPK3, HIPK2, PDK1, MAP3K11, PRKDC, JAK1, VRK1, MAPK1, DYRK1A, CDK3, EGFR, GSK3A, JAK3, BTK, PAK2, MAPK13, TRPM7, RPS6KB2, CSNK2A2, MAPK7, LYN, CAMK2D, PAK1, ITK, ROCK2, NLK, PRKCZ, MAPK8, PRKD1, BMX, MAPK11, PBK, LRRK2, CSNK1A1, GSK3B, MAPKAPK2, MAP3K14, FYN, NUAK1, RPS6KB1, CDK4, FGFR3, PLK1, STK39, CSNK1E, CAMK1, PRKAA1, ATR, IKBKE, PRKCH, ABL1, ROCK1, PRKAA2, GRK6, JAK2, PRKCI, PDGFRB, STK11, PRKG1, LATS2, ABL2, PRKCB, MAP2K1, SRC, GRK2, PTK2, RPS6KA5, ATM, PRKCA, PRKCG, AKT1, MAP3K5, CDK8, CAMKK1, SGK1, SYK, ILK, PLK2, LCK, PRKD2, ALK, CHEK1, CDC7, MAP2K4, AURKB, NEK6, CAMK4, PLK3, STK3, DYRK1B, NEK2, TGFBR1, MTOR, WNK1, CDK9, MKNK1, IKBKB, CDK1, PRKCQ, INSR, CDK7, CDK5, CHUK, CDK2, PRKCD, AURKA, DAPK1, LATS1, MAPK3, MET, MAP3K7, MAPK14, IGF1R, PTK6, MAP2K6, TTK, GRK3, CDK6
Column: 41698_2024_500_MOESM6_ESM.xlsx-KEA3_PTNvsWT-Kinase

Genes (29): RPS6KA3, MAPKAPK2, MAPK1, MTOR, MAPK3, PRKD1, HIPK2, CDK2, PLK1, MAPKAPK5, AKT1, CSNK2A1, PRKCZ, PRKCH, PRKACA, PRKAA1, PLK3, MAPK8, AURKA, PRKDC, TBK1, VRK1, CDK5, CAMK2A, SGK1, CDC7, MAPK14, GSK3B, CDK1
Column: 41698_2024_500_MOESM6_ESM.xlsx-PTvsWT_input_for_cytoscape-Enzyme

Genes (33): ARFIP1, EIF4ENIF1, RRN3, JUN, GFPT1, AKT3, NRBF2, ATF2, AKT1, PRKDC, TH, MDC1, ACLY, LMTK2, ABI1, FOXK2, GAB2, ANAPC1, KIF11, MCM2, CDKN1B, CAP1, PFKFB2, MBD3, KRT20, HNRNPK, GAB1, MFF, NOS3, TLN1, PRKD2, OPTN, NDRG1
Column: 41698_2024_500_MOESM6_ESM.xlsx-PTvsWT_input_for_cytoscape-Target

Genes (30): CAMK1, CDK7, PRKDC, GSK3B, MAPK7, PLK1, CHEK1, MAPK14, MAP2K4, MAPK8, CAMKK1, AURKA, ATM, PRKAA1, SGK1, PRKCD, MAPK1, RPS6KA3, MTOR, CSNK2A1, MAPK3, CDK6, CDK5, CDK1, AKT1, PRKACA, CDC7, CHEK2, PRKCZ, CDK2
Column: 41698_2024_500_MOESM6_ESM.xlsx-PTCCvsWT_input_for_cytoscape-Enzyme

Genes (46): NBN, KIF4A, ABI1, AKT1, GAB1, MAPK8, TLN1, MDC1, LMTK2, MYH9, PCBP2, EIF4ENIF1, CDK1, HNRNPK, MAPK10, RRN3, RBSN, RB1, TOP2A, PFKFB2, CDC16, NDRG1, MCM2, AKT2, MBD3, RPS3, DNM1L, CAP1, CRMP1, CAMK1, ACLY, MFF, PRKDC, ATF2, AKT3, NRBF2, NOS3, OPTN, TP53BP1, CDKN1B, ETS1, KIF11, FOXK2, KAT7, SIRT1, ANAPC1
Column: 41698_2024_500_MOESM6_ESM.xlsx-PTCCvsWT_input_for_cytoscape-Target

Genes (37): SGK1, CDK5, ATR, PRKACA, PRKCA, CHEK2, MAPK8, CSNK2A1, CDK7, ATM, MKNK1, CDK2, CAMK2A, HIPK2, AKT1, MTOR, PRKD1, CDC7, RPS6KA1, PRKCE, PRKDC, PRKAA1, AURKB, PRKCD, MAPK1, LRRK2, AURKA, CDK6, MAPK3, MAPK14, CHEK1, MAPK7, PLK1, CSNK2A2, MAP2K4, CDK1, CAMK1
Column: 41698_2024_500_MOESM6_ESM.xlsx-PTNvsWT_input_for_cytoscape-Enzyme

Genes (56): CDK1, HNRNPK, PRKCD, MAPRE3, RRN3, EIF4ENIF1, RB1, CAMK1, NRBF2, KIF11, FOXK2, PRKDC, HDAC1, MCM2, MAPK10, MDC1, ETS1, GAB2, MAPK8, AKT1, STAT1, PFKFB2, CDC16, NOS3, SUFU, ARFIP1, CDKN1B, TOP2A, PRKAR1A, OPTN, SHC1, NBN, MYH9, CAV2, KIF4A, ACLY, SIRT1, KAT7, GAB1, MBD3, PLA2G4A, RPS3, GFPT1, NEFH, TLN1, PCBP2, CDK2, ITGA4, ABI1, PPP1R2, TP53BP1, SLC9A1, SMC1A, MFF, PML, NDRG1
Column: 41698_2024_500_MOESM6_ESM.xlsx-PTNvsWT_input_for_cytoscape-Target

Paper: PMC10811239
